Gene lists read by software from the paper's tables and supplementary files (Rummagene). Names were converted to human gene symbols, whatever the organism studied; row order is not kept.

Genes (52): NDUFA10, GSTM1, FBLN2, MAPKAP1, PMM2, SMARCA4, UBAP1, MRPL37, MVP, CFDP1, BAG6, NUMA1, FBLN1, TOR1AIP1, ANKRD28, DPY19L1, SRPX, RPL13A, SF3B1, RPL22L1, MDM4, KLK11, LIMS1, ZC2HC1A, GTF2A2, PPFIBP1, TNS3, LEF1, FN1, LAMA2, RPIA, CELF1, LIMCH1, AIDA, COL6A3, PICALM, RAI14, GGT1, NCALD, INSR, ARFGEF2, TPM1, SRSF7, CREM, USP19, SPTBN1, GSKIP, MBNL1, ZDHHC7, UBE2D2, CARS2, DELE1
Column: mmc8.xlsx-Sheet1-Unnamed_22

Genes (8): ATP6V1A, RNF167, C12orf75, PAPSS2, HSPA8, ST7L, PPP2R5C, MRPL42
Column: mmc9.xlsx-Sheet1-Unnamed_8

Genes (38): GOLGA6L10, SHANK2, TCN2, ZNF662, DNAH1, DIS3L2, ALKBH2, AFF1, NPIPA7, SMN2, PAICS, BMPR1A, STIM2, LRP3, RAB5A, PRKCH, ALDH16A1, BICDL2, LCORL, PARD3B, DMAC2, CADPS, EPB41, FBXW11, MAPKAPK3, PPP3CC, SCMH1, ABCF1, UBE2Q1, WIZ, NCALD, UBTF, YPEL3, DEGS2, PFDN6, MRPL10, DOCK4, ZSCAN26
Column: mmc9.xlsx-Sheet1-Unnamed_12

Genes (1785): TTL, C6orf118, ATP9B, ANXA11, MAST2, HIKESHI, ZNF141, SNIP1, FLRT2, SLC44A1, FOXN2, POLE4, MEIOB, ITIH4, PRKCSH, FAH, NINL, ATXN3, ZNF83, LARP1B, TVP23C-CDRT4, PLEKHG1, CPS1, ELP3, PCTP, TPGS2, SCLT1, IPO4, CEBPZOS, CPNE3, UCHL3, MST1, SERINC5, HDAC7, MANBA, ZNF107, GFM1, LLGL2, MFAP3, CFAP298-TCP10L, NGRN, GORASP1, MTNAP1, PACRGL, KAT14, PNPLA6, LDAF1, ACSM3, CSAD, CPLANE1, PLEKHG3, SCRN3, CASP3, EFHB, ZNF454, GGTA1, FEZ1, FOXRED1, DYNC2I2, SVBP, MDH2, TRIM37, ZNF561, MAST4, VAMP8, C2CD2, ALDH1B1, ZBED8, DPP7, ORC4, ACCS, PFKL, PPIE, UBE2I, WDR37, ILK, CCDC157, AIF1, SIRAL1, ZNF565, ARHGEF5, SH2D3A, CEP83, NR1H3, IMPA1, MTERF4, ITPA, MGST3, CRYL1, AP4S1, CDH5, DMAC1, CDC27, RBIS, CALD1, CALU, CLSTN2, ADGRA2, MPPE1, RAI1, GSTM4, EMC10, TMPRSS4, NRG4, BLM, GTF2H2, CGREF1, FGD5, ASPH, NMD3, ACBD4, FADS2, LARGE1, SPARCL1, HGS, NBPF20, UNC50, NUMA1, SEMA5A, MIA2, SEC22C, SEC61G, CHMP4C, UBE3B, USP14, SRP14, GPAT2, CPEB2, ACBD6, MR1, CCDC7, CD164L2, USP8, EPDR1, ARSB, AVPI1, SLC38A9, FHL2, CYP24A1, BOK, MIOS, URB1, CHPF2, PLSCR1, LGALS8, ZNF736, HID1, SHMT1, MANF, CPLANE2, CCSER1, POC1B, C11orf24, CD33, GDF9, AKAP13, ZNF30, FZD6, DCLRE1B, FCHO2, OAS1, ORAI2, ST3GAL4, PIBF1, NUP88, DNHD1, IDUA, GBP3, PIGQ, NUP85, FAM114A1, CCDC122, NOTCH3, CD22, STX18, HLA-DQA1, NIPAL1, CCDC66, ATP11A, MTR, UGT2B7, GLTP, VCAN, CEP43, PSMB5, PACC1, HLA-DPB1, RAD51B, FARSB, PLEC, ABHD11, RABEPK, SLC9A3, ZNF483, SNX16, DDX51, ZSWIM7, IP6K2, INO80B, BBS7, BRD9, DCPS, MRE11, RERG, INTS4, ERGIC3, QTRT2, MRPL37, MRPS10, NSUN5, PPIL6, ZSCAN23, FKTN, CHMP3, STXBP2, WARS2, MTUS1, IFI16, PBRM1, IFT88, DNAAF1, RFWD3, UAP1, CFAP43, CCDC74A, RARS1, ANKRD36, NFE2L2, ATP8B3, ARID1B, MRPS35, MYO15B, LPAR3, DCDC2, AAK1, ABHD12, KBTBD2, DMTF1, TMEM165, PTRH1, CEP20, SUGCT, RBM25, KLHL24, SFXN2, NPC1, RARS2, ATP5IF1, M6PR, HLA-DOB, RALGAPA1, TMOD3, TRIT1, IRAK1BP1, CDKAL1, TMEM220, ZNF335, ZBTB1, TTC19, PRPF18, PXK, MX1, MYO6, TMEM176B, AIMP2, SPDL1, NARF, SERPINB6, HDGFL2, ALDH3A2, C18orf32, TCN2, C21orf58, GRAMD2B, SDF4, EPSTI1, NPR2, ZBTB48, SNX11, AP3S2, TASOR, KNOP1, SENP7, TMEM135, MRPL3, GPHRA, PAM, KRABD5, ANKMY1, CTSZ, CNDP2, PIGN, AKNAD1, IRAG1, DYRK4, CARD9, AHI1, MECR, CIMIP2B, ITGB3BP, TRIP12, PNMA8A, DKKL1, IMMP1L, INPP4A, MRPL23, GPR78, CEP192, PREPL, NXNL2, PPP3CC, ELF2, RNF8, PLEKHH2, BAG6, PCNX4, CDH13, ERO1B, UGP2, IFI27, SLC2A8, ZFAND1, ANKRD36C, NPIPA9, FIRRM, GRK5, KTN1, STK4, PSMG1, MPND, ARMC3, GOLGA3, LMNA, POFUT3, SLC16A12, MOK, PCDH1, SLC2A10, PAMR1, RAB17, MS4A4A, PLPP2, NSA2, PIKFYVE, CYGB, PKD1, TCF19, ZSCAN21, BRD3, ZNF329, PAK1, LTAP1, PODN, GATM, SLC35F2, TANGO2, COL15A1, STXBP4, SMYD4, ZNF623, RPL31, NUDT7, DNMBP, KIAA1217, MFSD12, RIN2, UROD, TCF25, EIF2AK2, ENTPD1, ZNF266, ZNF627, ZP3, DEF8, PARP2, STARD3NL, STAU1, SCAMP3, WDR72, DDTL, GALNT10, NCAPG2, FXYD4, MMAB, POLR2D, PTPA, UQCC2, LMBRD2, NLRC5, HACL2, NQO1, CYP4V2, EVC, XPNPEP3, RRP15, BTN3A3, COX7A1, MEAK7, ACSS1, FAM221A, CCL23, PDIK1L, RPL17-C18orf32, SUPT5H, ZSCAN5A, RASA3, MX2, VASP, CCNB1IP1, TCEA3, ZNF888, BANF1, BUB3, ZNF232, ITGB2, ZNF589, SMIM8, HAPLN3, GLCE, LDAH, TBL1XR1, SPAG17, MPHOSPH9, SS18, ZFP91, IQGAP1, TMEM98, SPATA20, CNTLN, SNX19, THEM4, MZT2A, MPHOSPH6, TMEM119, TSPAN17, DCAF17, AGAP1, DPEP1, UGGT2, RTEL1, MTCL1, MCUB, TRPC4AP, EBNA1BP2, LCLAT1, NBPF10, FAM86B1, ZNF512, PTPRM, COMMD2, PAEP, ANTKMT, HDHD5, ATF6B, NAE1, TMEM190, COPS3, COPE, MISO1, RHOBTB1, CCDC169-SOHLH2, RABL2A, SVIL, L3MBTL2, TAPBPL, PHLDB3, LPAR1, HLA-DOA, MLST8, ANAPC13, RIMS2, CHURC1, PARP12, HDLBP, RPS9, ATP5MK, USHBP1, NT5C3B, DRG1, GSDMB, ABO, SMPDL3B, CEP164, PRKD3, GATD3, OS9, ARL14EP, EPPIN-WFDC6, PRELID2, SUMF1, CCDC17, DNAAF19, DST, GCAT, SEC11C, PCYT1A, AKAP9, NMRK1, SLC30A6, RGS14, PKDCC, UBQLN1, CCNE2, EEF1D, TAGLN, WASHC2A, SPINT1, MRPL27, HLA-B, CAMLG, ENOSF1, ERICH1, STAG3, NDUFAF6, STYXL1, PKD1L2, MOV10L1, CDK7, ITGB1BP1, DDX11, DRC8, IFT122, PRRC1, POM121, PSMG4, RPGRIP1L, TTC23, MGRN1, DDX39B, ANKRD26, DNM3, FANCL, PIGF, TSEN54, FDPS, PTPN13, ABHD3, DNAH7, SQSTM1, SLC25A32, KDM5B, RASSF6, NMRAL1, NDUFA3, MTHFSD, FGD4, COPB2, SPINK5, DMAC2, ZNF211, ESPL1, ENPP2, SLC60A2, SMUG1, GTF3A, XCL1, MYLK, SMAD5, LIPA, EML4, MUS81, CARS2, HLA-DQB1, IFI44L, ZDHHC4, TAF1C, LTBP4, TXNRD1, PRUNE2, PCNP, ZNF514, ZSCAN31, GPX1, LST1, CCDC125, NAALAD2, FBXO21, RIDA, PDCD2, OBSCN, GCA, MTHFD1, ABCC4, GPX7, NUP54, CD151, ATP5MJ, TNFRSF1A, ZNF79, GTF2IRD2, ZNF28, CCDC74B, ASAH2B, ZNF391, PDGFA, MTSS2, PCSK7, ZNF385C, FOXRED2, BFAR, MAP4K5, DAB1, MUC1, TMED4, LSR, ADAM32, NT5C2, KLHL5, ITCH, PXYLP1, CYB5A, CFLAR, ZNF195, POGLUT1, ZNF302, CCZ1B, RETREG2, LRRC27, MERTK, PTPRG, COX16, STON2, ABCB9, C2orf76, HSPBP1, NAAA, ABLIM1, PACS2, NUP50, PARP9, CD164, BBS9, HSD17B7, SELENOP, GAA, PCED1B, ZNF708, MAX, SDCCAG8, NEK7, AKAP1, SLC16A9, YIF1A, GTF2I, RBCK1, FABP6, AK9, COL6A3, NBPF9, THOC5, ARL17A, ATP5PF, TBC1D5, OBSL1, APBB2, ARMH4, TEC, PRKAR1B, STK36, RPS14, ZNF184, CTSH, SLCO2B1, PARP8, PCM1, HPN, ZNF891, CREB3L2, SLC39A8, PTPRD, ARHGEF38, TLCD4-RWDD3, RPAP2, PYROXD2, ELP2, CIMAP3, PPIG, HPGD, SRD5A3, FYCO1, GRAMD1A, FAM32A, MUC12, ZFYVE9, WDR73, OGFOD3, RNF149, JAK1, PAWR, RSU1, SIPA1L2, FBXO42, XAF1, ABCF2-H2BK1, GATD1, MRPS18C, ERCC1, MRPL35, POFUT2, RSPRY1, CIB2, ZNF286A, CEACAM21, FLNB, SCRG1, SHBG, NCMAP, NUP98, MRPL32, PHF20L1, ECHDC3, ABLIM3, C1QTNF6, KLHDC4, INPP1, MMS19, MRPL18, PGS1, TPD52L1, AFF4, ZNF880, IL17RA, ZBTB20, MSH3, PKNOX1, FRA10AC1, MANBAL, LCMT1, TYW1B, PLCB4, ZKSCAN7, BICDL2, NEK3, DENND2B, NIT1, POLE, MGST2, ACYP2, HLA-DQA2, PLCB1, MARCHF8, CHIA, PGGT1B, UBC, MCRIP1, POLR2J, PROCR, OPA1, ERI3, DNAH5, SAMD9L, TATDN3, HIBADH, BTD, AFDN, JUP, SMIM31, GIGYF2, FASTK, ZNF839, PMF1-BGLAP, YWHAB, SEC31A, IFT74, LIAT1, BRK1, CHUK, AEN, ZNF717, CFAP410, FN3KRP, MRPL51, SLF1, FRS3, KIAA1614, C6orf141, COP1, SSPN, AIRIM, CANX, TPM2, FUZ, PLB1, PTGR1, C1orf54, B3GAT3, PLXNB2, CENPN, CENPP, THNSL2, NCOA4, PTCD1, ARL17B, MTLN, UPF3A, CTSB, TIMM10, MICAL2, AGAP5, STING1, DNAJB13, R3HDM2, APTX, KXD1, ARRDC2, SCAPER, KIFC3, DPY19L3, PHLDB1, ANKS1A, ALG8, ECI2, CFAP97, UBE2D2, GPR161, MTO1, RAP1GDS1, TMEM175, SETD4, SCAMP5, PGAP6, TNK1, SEC14L6, FKBP7, ANPEP, FERMT1, GLYCTK, MRPL55, RNF166, ATG101, SHISAL2A, TRIM26, VIRMA, EIF4E2, RPN2, TTC13, FABP3, CEP250, ACSL3, IL36R, ZC3HAV1L, ZFAT, CPNE1, ANKRD9, PDCL3, LPP, CYP1B1, PDXDC1, LMBR1L, RNF181, IL1R1, FYN, EARS2, TM9SF3, COX6A1, RAP1GAP2, PIGV, PPIA, MAL2, WDR86, MBTPS1, STAMBP, PAK2, STAT6, HMGXB3, ABCD4, ZNF77, PSORS1C1, HSP90B1, MIS12, TOR3A, ASCC2, RPL8, PPM1B, POPDC2, C1orf174, ELMOD2, TSHZ3, DGKH, ZNG1B, PARP15, C5orf63, ITPR3, SFXN4, ITGB4, PPWD1, KIAA0586, PTGR2, TSPAN9, ZNF556, ITGAX, IRF3, RRM2B, MICAL1, RAB2A, ZNF257, PMS1, NDUFS5, MS4A6E, TCTN2, CLHC1, PPIH, MAP3K8, CCZ1, RESF1, HDDC2, WWC1, ZC3H13, KCNS3, PSMD13, TNFAIP2, RECQL5, CFAP54, C9orf78, ST6GALNAC1, HEBP1, TEX9, TMEM18, USP45, CFL1, CTBP2, TESMIN, CDC42, ITGB8, MLF1, HLA-DPA1, OCIAD2, FAM114A2, PNKD, LDLRAD1, SLC35E4, CFAP36, PRKCD, IGFBP3, COPB1, CHTF8, SIRAL2, THEMIS2, DIDO1, D2HGDH, BZW1, LACC1, LAIR1, FCGR2A, PRH1, MICB, HAGH, GUF1, PXDC1, TAF6, GUCD1, MARVELD2, INPP5E, SPATA1, APOL4, MYOM2, MYOF, NOB1, ZNF793, MGAT1, RHPN1, ELOVL7, KHNYN, PIGP, CDK5RAP1, KPNA1, DAAM2, LARP7, MDGA1, NBPF12, SEC16B, TGOLN2, FBXW8, CXXC5, DOCK7, STEAP3, BIVM-ERCC5, AKIP1, CCDC198, ZFP69, DELE1, PYROXD1, PARK7, SLC43A3, MAPK10, ZNF493, FRAS1, CYTIP, CEP57, SLC35D2, PIMREG, FRMD4B, ACSL5, C2orf92, DPP4, MEIG1, CGNL1, ANLN, SLC3A2, SYPL1, SMC2, MRAS, SHQ1, ZNF415, SLC23A1, MAEA, TEP1, DTWD1, OGFR, ARHGEF7, ZNF85, RBM27-POU4F3, TES, SCARB2, RGS5, LTBP3, MYO1B, ZNF568, MACROD2, ZNF180, MICA, ADH5, ASRGL1, CBLB, MET, GHR, MIER1, ARFIP1, ANKDD1A, HDHD3, DCUN1D4, RUBCNL, WWP1, AHCTF1, MOGS, PLEKHG7, EXTL3, GCDH, DYNLT5, STRBP, TSPO, TMEM120A, IL17RC, ULK3, TRPT1, PPIP5K2, TCERG1, GLIPR1, MMD, COX14, NCALD, PCGF3, TRMT61B, EFNA1, CCDC57, CDC7, TBC1D31, NDUFV3, NDUFB1, ZNF813, CANT1, TYW1, CDC16, ITPR2, NME1-NME2, PEX5, KIR2DL4, CFAP263, ETFA, ITGAV, DLG1, MGLL, TBC1D2B, ZDHHC20, CPED1, CAB39L, ZNG1A, HIRA, TRPS1, IFI44, NCOR2, WARS1, ADAM33, CYP3A5, FAM228B, ZFYVE19, A4GALT, MAD2L1, SLC44A3, TCAF1, KNDC1, KIAA0040, PEX7, POLI, ARHGAP12, MAPK12, DEK, FAM234A, GOLGA8B, MED13L, GTPBP10, RPP40, SNED1, KCNK15, ZDHHC12, ZNF438, GOLM1, TULP3, A1BG, KLC1, JAZF1, HPS1, RMI1, MRPL11, URGCP-MRPS24, P2RX4, PLGRKT, LYPLAL1, GREB1, DEAF1, AURKA, WASHC3, POLR1D, ATP13A3, CAND2, IFT57, SH3PXD2A, BOC, LINS1, HAP1, UVSSA, PLEKHG4, SPIRE2, COX6C, ZNF544, PTPRS, FOXK2, CHEK1, RSPH4A, NELL2, CERS4, STPG1, SNAP47, CIAO2A, DPYSL4, RNF144B, VPS13B, BCS1L, TMEM101, NDUFAF8, B3GALNT2, GTF3C6, BCAS3, CABCOCO1, TMEM167A, XRRA1, GSN, OSCP1, PTDSS2, DHX40, CCT8, TOMM7, ZNF226, ZDHHC3, NOSIP, GGCX, NRL, GEM, CD46, SLX1A, CNTN5, IL6ST, COMT, GANC, NTAQ1, SPON2, ASPHD1, C4orf36, ARSG, AASDH, TTF2, TRABD, MT1G, KRI1, ZNF586, SGCE, ZMYND12, IGHMBP2, MPZL3, ULK4, KIAA0753, B4GALT4, TAFA2, EFCAB13, ZNF215, NOXA1, CROCC, THRAP3, ZG16B, GDA, CROCC2, GCNT1, EPB41L3, ATF2, MTHFR, KLHL18, ILRUN, HINT1, AOAH, TMEM216, PRTG, CYREN, SMIM19, ELFN1, MAN2C1, ZNF519, NMT1, NOL10, ACSF3, SLC25A26, MYOC, CMTR2, ARAP3, MTHFS, HES2, MAPDA, CENPQ, PACSIN2, METAP1, CAPN15, RNF212, ADAM15, SPAG16, SPEF2, LYRM4, HMGN4, ANXA4, PRKRIP1, STON1, XKR9, ELOB, TSGA10, ZNF91, ENPP3, POLD2, LY6K, HLA-C, ST7L, IHO1, DENND1B, DGLUCY, EIF6, ESR1, FDFT1, UROS, RNF152, HOMER2, HES4, BUD23, PLEKHA4, MAP3K19, PEX6, CLUL1, CENPU, SPATS2L, STK33, LRWD1, DDX60L, OSGEP, RPL14, MUC16, NADSYN1, ITPRIPL1, ZFP30, DXO, DYRK1A, PAAF1, ALKBH1, DNAH14, EIF3L, ERC1, GNL2, MYPOP, CASKIN2, SRBD1, XRCC4, RNF14, PSPH, USP3, CAPS2, NUDT2, GSKIP, UQCRH, PIEZO1, VPS13C, GMIP, NT5DC2, LRRCC1, FAR2, RPS10-NUDT3, DPY19L2, LRRC2, NPNT, GLB1L2, TOR1AIP1, GARNL3, GSTO2, CFAP44, VNN2, DHCR7, TAMM41, ALG11, FTCDNL1, SLC39A1, STK38L, LIMD1, EIF1AD, LIMS1, CAMSAP1, ELN, MYO5A, RER1, CP, TM2D3, RNF185, WAC, RPLP0, AMACR, PALM3, TRPV1, ZNF562, ZNF134, LONP2, UBAP2, MFF, SCMH1, RSRP1, MRPS34, TACC3, ALDH16A1, CD300A, WDPCP, MTBP, ZNF37A, ACP6, PNPLA8, EMCN, CIZ1, NAP1L4, TULP4, MTIF3, DDHD2, C1RL, TNS3, CRELD2, SEMA3A, ODF2L, CCDC82, STARD7, RAP1B, TRIM65, EIF4G3, CAP1, ADCY1, THADA, HEATR5A, SYNE2, APIP, HLA-DRB5, FANCA, MROH8, TPST1, CYP20A1, SRP9, YBEY, MATN2, COPG2, FAAP20, GMNN, VSIG2, ARFGAP3, PDE4DIP, NIPA2, ITM2C, STON1-GTF2A1L, HECW2, EIF3E, GABPB1, PRPSAP1, ILDR1, ZNF69, CCT6B, ZNF738, CCT6A, FBLIM1, ZNF234, SP140, CFDP1, LAMA3, DNAJC21, BTN2A1, DTNB, RASSF2, ZNF419, SIPA1, FAM171B, MORF4L1, ENDOV, ARSA, MRPL52, KRT8, TMEM255B, NDUFA12, FNDC1, HBP1, CYSTM1, CHCHD5, SLC41A3, PRICKLE1, NAB1, GOSR2, KANK2, CDC20B, GCFC2, TP53, CYP4F11, ARMC6, PDPK1, PRELID3B, HEG1, ZNF121, SYT1, ATE1, TTC3, AP1M2, ZSCAN26, NQO2, ZNF480, ACP1, SLC67A1, LGALS9, BOD1L1, GALT, DEPDC1B, UQCC6, ADAM28, MTRR, TMEM230, CCDC138, DLG5, TUBGCP3, ANXA1, NPLOC4, EIF3M, RNF111, TGIF2-RAB5IF, PTPRF, STX8, MVP, MFSD1, NUCB2, MTRF1, LMO2, RPL21, CFAP144, IQCJ-SCHIP1, BST1, MUTYH, ATG10, BTN3A1, ASPSCR1, CEP44, POLD3, HAUS2, ELOC, ZNF25, KCNK6, KRTCAP3, DCXR, ENPP5, SRA1, PSMA4, FIGNL1, MADD, SLC39A13, RPE, DPH3, LSM6, PHYHD1, SETD9, WDR36, ZNF283, MTG2, TBCK, SEC24D, GTF2H1, THAP6, FAM120AOS, POM121C, MCTP1, STX2, TMTC4, SLC9B1, FECH, FKBP5, ERMAP, RORA, CD47, FBRSL1, HNRNPF, PTK2, HELQ, CCHCR1, ZNF490, MRPL10, ZNF100, DYNC2I1, TLK1, CDC26, HPS4, CCNY, SEMA6C, HYDIN, PSD4, NUDT17, AMPD3, ARL16, LRRFIP2, IFI27L1, PLD2, DZIP3, KCTD15, NIPSNAP2, ZNF765, CHLSN, POC5, NEURL4, MRPL43, HERC4, METTL27, COQ8B, SPART, MPHOSPH8, PFKM, ATOSA, ARMC2, COA1, RPH3AL, BRCA1, DRAM2, CNN2, RAB11FIP4, KNSTRN, ZNF665, CLPB, SCAMP1, TBXAS1, CCDC163, NBPF3, IFIH1, SPATC1L, NME7, RPL36, DYNLT1, FRS2, SUN1, DNALI1, KANSL2, RBM23, TBC1D32, ZNF558, RBAK-RBAKDN, PPA2, FAM107B, SPSB2, PHF11, PDGFRB, AAMDC, MAPK7, ABRACL, ZNF567, SEC16A, FARP1, TTC38, MBNL2, SEC14L1, DECR2, TMEM106C, COPS5, ACTN1, ARHGEF16, STX16, PKHD1L1, ANKDD1B, WDSUB1, NARS2, GSTT2B, SLU7, EML3, GLIPR1L2, VRK1, ZNF778, SPG7, ZNF528, SRGAP3, ZNF578, LGMN, TDRP, DMKN, NSUN6, GPATCH1, SIRT5, MRPL21, C10orf143, SUMF2, RHOC, FAS, MCTP2, PATJ, RWDD2B, SMG1, NME4, LARS2, CWF19L2, TRIM4, CNOT2, PIGG, KYAT3, ACADM, CLINT1, SMPD2, USP53, FPGS, GREB1L, ZNF429, CFAP69, SH3YL1, GGCT, WDR1, ZNF45, ZNF292, ZNF879, NAA38, NPHP4, NBPF8, GTF2H4, ZNF221, ADA2, SNUPN, NAALADL1, PDLIM2, SIRPA, RNH1, EEA1, DROSHA, ZNF875, MS4A14, SP100, PTER, SLC35A3, WASHC2C, SRP54, MED12L, KANSL1, FANK1, DR1, TAF1B, QRSL1, HAAO, LEPR, FNDC4, ZNF155, CD163L1, OVOL2, HLA-A, P4HA2, NIPAL2, LRRC37A2, SYNRG, TM2D2, NCLN, RBL2, MARCHF2, CYBRD1, C9orf152, FHAD1, MAN1A2, POLR1A, ECD, ST3GAL1, ARHGEF19, INPP4B, NR2F2, CD200, TTC12, EMILIN2, H6PD, SRGAP2C, NOD1, SLC35E2B, SKA2, GPN3, EIF3B, ATP7B, PMS2, RASIP1, ERBB2, UQCRB, MVK, RABEP1, HEATR4, MIPOL1, PAQR5, MRPL36, LARS1, AGAP4, ARIH2, ZNF277, ANKRD36B, CPM, CUBN, FCGRT, C1GALT1, HLA-DQB2, ZNF559, CDH11, MCM3AP, PITRM1, DIS3L, RAB27A, ENDOG, ZNF320, CCDC14, RPS6KB2, EXO5, JMJD7-PLA2G4B, NFKB1, EXOSC9, PHOSPHO2, ZBTB38, DZANK1, TMEM106B, DMAC2L, HNRNPK, NSUN4, SDK1, DHX8, FBXO7, SNRPC, PTP4A3, ELK4, TLR1, SIL1, AMZ2, SMARCAD1, PPIL3, METTL3, ZNF492, FAIM, MLH3, NOSTRIN, BTN3A2, ISOC1, TCIRG1, NBPF26, PPIL2, TMEM263, ABCA5, CCDC32, TIFA, GOLPH3L, LIPG, CEP78, TCTN3, GOLIM4, ZNF718, NDE1, ZNF208, RNF123, CTDNEP1, SYCE3, DNAAF5, CEP135, ASCC1, NPIPB2
Column: mmc10.xlsx-Sheet1-Unnamed_1

Genes (1793): DMAC2, C2CD2, IGHMBP2, ZSCAN31, INTS4, PRPSAP1, MTCL1, RSU1, CYP4V2, TRPV1, HES4, HIBADH, DYRK4, CD22, PARP12, FAM32A, PPIH, MICB, LYPLAL1, TGOLN2, ADH5, DELE1, ORC4, POFUT3, COQ8B, RASSF6, ACP6, TMEM119, ATP9B, ZG16B, ZNF37A, AIRIM, AGAP5, PRICKLE1, HDHD5, AFDN, GPATCH1, ZNF438, HACL2, TRPC4AP, NOSTRIN, CYP24A1, MICA, FHL2, ZNF429, COMT, TBC1D31, HMGN4, NARS2, MYOM2, TRIM26, DMAC2L, ZBTB38, MICAL2, GHR, IFI16, PLEKHG4, POC5, GUCD1, ARL16, PRKCSH, PRH1, RPL14, ARMC3, SFXN4, ARIH2, IRAK1BP1, TULP3, RBM23, SERINC5, CCNE2, B3GALNT2, SEC16B, MS4A14, SRGAP3, OGFOD3, CTSB, MLF1, SMPDL3B, FBRSL1, RWDD2B, STRBP, NOXA1, MEIG1, ZFAND1, MLH3, NUDT17, RAP1B, SSPN, GDF9, GLCE, IFT74, SLC16A9, CEP57, RPL17-C18orf32, SIRPA, PKHD1L1, ASRGL1, GRAMD1A, ZNF627, GGCT, EIF3M, PROCR, ZNF490, MT1G, BTN3A2, FOXRED1, ANXA11, PALM3, SGCE, IL1R1, METTL3, HMGXB3, NDUFA12, RFWD3, PNMA8A, ELF2, LARS1, MR1, ZNF568, SUPT5H, CEBPZOS, CIMIP2B, PDGFA, JMJD7-PLA2G4B, CMTR2, PLCB1, EEA1, SLC35E2B, ZNF875, FDFT1, SRBD1, ULK4, ZNF277, MRPS10, PCNX4, TATDN3, CYTIP, OCIAD2, TSPAN9, PGGT1B, ERBB2, TTC38, ACBD6, HNRNPF, NDUFB1, TULP4, NAA38, SCAMP3, EIF3E, DAB1, SQSTM1, ERI3, ZFP69, MANF, POLE4, ZNF512, POLE, ABCF2-H2BK1, FAM107B, DAAM2, TMTC4, ATP11A, FNDC4, TRABD, GGCX, TAGLN, SLC25A26, ZNF254, NUCB2, NT5C3B, LCMT1, DHX40, CIB2, LST1, DIDO1, FYCO1, NUDT7, ZNF180, ERO1B, CD33, ARL14EP, GOLIM4, NUP50, MRPL11, MRPL51, CFAP263, MECR, ZNF283, SCMH1, USP3, STYXL1, UGP2, MAL2, LAIR1, CANX, SCLT1, AKAP1, PTPA, THNSL2, TBC1D7, SHQ1, FCGR2A, DNAJC21, BOD1L1, ADAM32, KLHL5, SPATC1L, MTO1, ESPL1, DCLRE1B, KCTD15, MX2, KCNK6, ANKS1A, SNX11, ITGAX, KANSL1, MVK, AIMP2, HLA-C, CAB39L, CHURC1, GATD1, PARP15, MRPL32, CCDC66, NMRAL1, GOLGA3, CGNL1, ST3GAL4, ZFP91, ABRACL, NGRN, CEACAM21, TMEM220, ZNF208, SLC39A1, HDGFL2, IDUA, ZNF493, PCGF3, DYNC2I1, PTCD1, NIPAL2, IQCJ-SCHIP1, ZBTB20, MMS19, ZNF738, SLC39A13, TCF19, ZNF100, GCNT1, SLC25A32, SPINT1, SDF4, KRTCAP3, ZNF454, UBAP2, GCFC2, UBQLN1, COX6A1, NDUFV3, PHLDB1, NSUN5, MOK, PTPRG, A1BG, KNOP1, COPB2, NEK3, PLEC, C1RL, PIMREG, PNKD, ZDHHC12, OAS1, MRPL21, SLU7, SUMF2, HLA-DRB5, POGLUT1, MTRR, CHPF2, BRD9, NELL2, CCDC138, ADCY1, TLR1, ULK3, NMD3, EIF2AK2, PPIL3, SEMA3A, L3MBTL2, NUMA1, EMC10, DRC8, TNS3, ALKBH1, NXNL2, GLIPR1L2, C18orf32, SPG7, KXD1, SDK1, CALU, TAMM41, SLC23A1, DPP4, RRM2B, IRAG1, RGS14, ESR1, FAR2, MYLK, BBS7, HPN, PDXDC1, RPH3AL, HERC4, FPGS, ZNF578, TYW1, DDX60L, GSKIP, CYP1B1, THAP6, NAB1, STX8, MTHFS, SLC3A2, CCDC17, GSDMB, SPEF2, ATF2, CCDC82, ODF2L, MZT2A, FUZ, LRRFIP2, STARD3NL, XCL1, SLC16A12, MGST3, TEC, RSRP1, MOV10L1, MRPL36, TCERG1, PRRC1, STAT6, PDCD2, UCHL3, ZNF415, BZW1, CANT1, ZNF155, MDH2, LPAR3, CENPN, CHUK, WASHC3, ABLIM1, AP4S1, MS4A6E, ZFYVE19, ZNF839, WDR86, ZNF266, FERMT1, P2RX4, ACTN1, HEBP1, GPR161, LLGL2, RUBCNL, EXTL3, CCDC122, ZNF718, COPB1, RPS6KB2, PDGFRB, CDKAL1, MTHFD1, MIER1, SPIRE2, MEIOB, ABHD3, EXOSC9, PLXNB2, PARP9, CCDC57, TMPRSS4, MAD2L1, LIPG, CUBN, ZNF28, AHCTF1, SVBP, COX6C, KLHL18, PHF11, MIA2, AAMDC, MAST2, NCALD, FIGNL1, FANCL, HSD17B7, HAPLN3, FNDC1, CNN2, MYO1B, CIMAP3, STARD7, PIGV, CARD9, ZDHHC3, MAEA, CCDC14, ARHGEF16, ITGB3BP, EIF3L, SH3PXD2A, ARSB, DENND2B, PPIP5K2, CFLAR, CDC27, ZNF221, LARP1B, RPGRIP1L, ABO, SP140, GOLPH3L, ERGIC3, MYOC, LRRC27, CREB3L2, NAALAD2, FCHO2, RMI1, MX1, SHISAL2A, CPNE3, ABCC4, CAMLG, RGS5, RABL2A, ALDH16A1, ZNG1B, UQCRH, NDUFAF8, SLC41A3, GGTA1, SEMA6C, TMEM263, TMEM230, KIAA0586, NARF, CPLANE2, R3HDM2, CENPU, BCS1L, COPE, GEM, ZMYND12, TBC1D2B, FGD5, CTDNEP1, CHMP4C, ZNF544, MYO15B, ST3GAL1, GLB1L2, RPN2, SLC2A10, MARCHF2, FRAS1, CD47, INPP4B, HLA-DQA1, KANSL2, ISOC1, PBRM1, TCF25, ZNF813, FHAD1, WDPCP, SNX19, PDPK1, SPAG16, RBAK-RBAKDN, HYDIN, ZNF879, SH3YL1, HAAO, FAM114A2, RNF123, NPLOC4, MUS81, TM2D3, TSPAN17, SEC14L1, EVC, KBTBD2, ARHGAP12, AMZ2, TBC1D5, TMEM167A, CTSZ, AK9, ETFA, PMS1, SUGCT, APOL4, RAP1GAP2, MPND, SCARB2, PDE4DIP, GTF2IRD2, EIF1AD, NDUFAF6, NDE1, TMEM165, FTCDNL1, AKNAD1, THOC5, FYN, SPATA1, POM121, STAG3, SEC16A, DNM3, SPART, ANTKMT, CNDP2, PRPF18, SYNE2, RIN2, CDH11, TMEM176B, SP100, SMUG1, IFIH1, ASAH2B, PLPP2, CEP78, LRRC37A2, DGKH, DEPDC1B, POLR2D, TM2D2, C1orf54, GMNN, MRE11, PDIK1L, PCM1, TOR1AIP1, ARSA, PCDH1, TLK1, UQCRB, DYRK1A, DDTL, TMEM216, AGAP4, CEP135, PFKM, CFAP97, ANKMY1, SLC44A3, CCDC157, ADAM33, PHF20L1, HPGD, ATF6B, TNK1, DRG1, TSHZ3, ADGRA2, B4GALT4, RAI1, SRA1, WWP1, METAP1, CTBP2, ZNF335, CXXC5, ZNF717, HAUS2, AFF4, GBP3, ELOC, TPST1, TM9SF3, PSMA4, MCRIP1, SPARCL1, ELOB, TCIRG1, PITRM1, DNAJB13, C2orf92, HDDC2, ZNF514, RERG, MYPOP, IMMP1L, FRS2, SLC38A9, TOR3A, DPH3, SNX16, ZNF25, GRK5, NBPF26, TES, NR2F2, HID1, DPEP1, PRUNE2, C11orf24, ANLN, SUMF1, ELFN1, ZNF888, SELENOP, GALT, PSMG4, ASPH, NSUN4, C9orf78, HLA-DOB, STK4, AEN, PLEKHG1, TXNRD1, TVP23C-CDRT4, PLGRKT, CCHCR1, ZSCAN5A, BLM, TEX9, ZNF195, OVOL2, SLC9B1, STAU1, MET, DLG1, GSTT2B, PTPRD, MIOS, SMARCAD1, RBCK1, BRCA1, ARHGEF38, FLRT2, ASCC2, SDCCAG8, IL6ST, MUC12, THADA, ANKRD36B, DMKN, TUBGCP3, MRPS35, PATJ, CLSTN2, DPY19L2, SMG1, PRKCD, FGD4, ZNF519, PTPRM, INO80B, SMIM8, SCRG1, CFAP69, CFAP36, RIDA, ZNF286A, ENTPD1, ANKRD36C, GTF3A, MBNL2, STON1-GTF2A1L, MRPL18, C1orf174, CRYL1, FANCA, LACC1, AOAH, PRELID3B, C21orf58, CROCC, NBPF3, CCNY, LMBR1L, TTC19, NFE2L2, CD151, NBPF12, FANK1, PIGQ, FAM228B, DNAAF5, PDCL3, YIF1A, SHBG, SEC24D, ATP5PF, ZDHHC4, ZNF320, PKNOX1, RORA, GPR78, ZNF184, HOMER2, DDHD2, XAF1, SPON2, STXBP2, PSMD13, WASHC2A, BRD3, FDPS, SPSB2, PFKL, DDX51, FIRRM, FKBP5, TRIP12, GPHRA, DENND1B, USP8, MACROD2, SCAMP1, RSPH4A, LIAT1, TCN2, PTGR1, MARVELD2, RASIP1, ARMC6, BBS9, ENPP3, ENDOV, ILDR1, CEP20, COX14, TMED4, MATN2, NPNT, RHPN1, TMEM106B, KIAA0040, C6orf141, FAS, CYGB, RBM25, BCAS3, GTF2I, EML3, FAM171B, CDH5, PLSCR1, ABLIM3, HPS1, CAP1, TTC12, THRAP3, WWC1, RBL2, MRPL10, ZNF232, FOXRED2, IPO4, ZNF561, MPZL3, ZNF211, ATP5MK, CD200, CHIA, HAGH, MPPE1, LTAP1, SH2D3A, LY6K, SIRT5, TAFA2, ELOVL7, MGAT1, PPIG, MMD, ABCA5, CEP192, LMNA, INPP5E, XRRA1, EMILIN2, ZBTB1, DPYSL4, POLD3, LSM6, COPS5, C10orf143, ZNF736, ALDH1B1, LARGE1, FOXK2, MRPL3, ACCS, ITM2C, SS18, UBE2I, DZANK1, CCDC169-SOHLH2, USP45, WDR37, PLEKHH2, MRAS, PMF1-BGLAP, NBPF20, KRI1, URB1, GNL2, SIRAL2, USP14, SKA2, MAN2C1, MRPL52, ZSCAN23, PCYT1A, CYB5A, CDC42, NUP98, FAH, PACSIN2, MIPOL1, MRPL23, COL6A3, EMCN, KTN1, ECD, ARHGEF7, MAN1A2, STAMBP, ZNF586, XPNPEP3, AKAP9, NOL10, CNTLN, ZNF480, SHMT1, ALG11, CASKIN2, PGS1, WAC, SETD9, ZNF665, OS9, GORASP1, CSAD, SLC43A3, NOB1, EIF6, CFAP298-TCP10L, CENPQ, CCDC74A, FXYD4, RESF1, ACSS1, AURKA, SLC44A1, GTF2H1, MS4A4A, PDLIM2, STX16, DNMBP, GALNT10, NCLN, GMIP, JAZF1, ANXA1, HEG1, CYP4F11, ITPR2, RPL8, ZNF292, ACP1, ST7L, CTSH, RSPRY1, COPG2, NUP54, NMRK1, PLB1, ZNF880, FEZ1, EEF1D, FKTN, ILRUN, RECQL5, CLUL1, SPINK5, ATP8B3, IFI44L, SYPL1, HAP1, STING1, TTC13, MDGA1, CRELD2, AP1M2, MFSD1, ALDH3A2, PIGP, PPIL2, SMYD4, RPE, DYNLT5, MED12L, TMEM101, CDK7, CFL1, BICDL2, MTHFR, CCT6A, MTERF4, ATG101, THEM4, ZNF419, POLR1A, PAK1, NOSIP, FBXW8, DGLUCY, FAM86B1, NOTCH3, KPNA1, SLC67A1, CCDC163, SLC35A3, SNUPN, TNFAIP2, GUF1, SEMA5A, BTN2A1, SUN1, CCDC7, ATP5MJ, RNH1, HELQ, PARP2, GRAMD2B, FCGRT, EIF4G3, LPP, MMAB, MTG2, COP1, IRF3, TMEM98, PXYLP1, MANBA, RETREG2, TPD52L1, ZNF215, CASP3, QRSL1, GARNL3, ITCH, VCAN, RNF8, FECH, CFAP144, PARP8, ASPHD1, HLA-DPB1, HGS, RNF185, SLC35D2, RNF212, STK33, GTPBP10, IQGAP1, PSORS1C1, DKKL1, CABCOCO1, CFAP54, HEATR5A, CYP3A5, ANKRD9, MTR, LRWD1, MYOF, CEP250, FAM114A1, PMS2, PPP3CC, ABCB9, C6orf118, VIRMA, CARS2, MICAL1, LMBRD2, SLC30A6, STX2, RAD51B, TMEM18, OBSCN, DOCK7, UQCC2, MOGS, COX16, YWHAB, UROS, WASHC2C, MAP3K19, PAWR, PCED1B, GPN3, LRRCC1, ADA2, TMOD3, CCDC74B, MCUB, MADD, ANXA4, MGST2, APBB2, ZNF589, CPS1, SRD5A3, HSPBP1, PPWD1, MTSS2, YBEY, NCOA4, RAB27A, URGCP-MRPS24, ZNF492, DNAAF1, TBXAS1, GTF3C6, RAB2A, SPATS2L, CAND2, HDAC7, IFT88, CWF19L2, SENP7, SAMD9L, CPM, GAA, CYREN, MAPK7, ZNF121, ZNF891, TCEA3, SVIL, LMO2, UBC, SLC2A8, APTX, CNTN5, PAMR1, VRK1, JAK1, WDSUB1, NCMAP, IHO1, PTDSS2, EPSTI1, KRT8, PTRH1, ENDOG, ADAM15, RAB17, RER1, CLHC1, D2HGDH, PLD2, KNSTRN, MAPK12, OSGEP, RARS1, CAPS2, ELMOD2, FBXO7, PHOSPHO2, CD164L2, KIFC3, NBPF8, ZNF623, NPIPA9, DHCR7, NADSYN1, VNN2, ASCC1, SMPD2, MYO6, FLNB, WARS1, PTP4A3, MIS12, TMEM106C, SMIM19, CCDC198, CDK5RAP1, ZNF385C, PSD4, CD46, RALGAPA1, ANKDD1A, CCDC125, ACSF3, DPP7, ITGB2, KLHDC4, DNAH5, MAPK10, RTEL1, FN3KRP, TTC23, ZNF117, MERTK, ANPEP, ATXN3, LYRM4, ELK4, DTNB, CD164, TRIT1, QTRT2, CYSTM1, PPIL6, AP3S2, NOD1, SEC31A, KANK2, EFCAB13, SLX1A, DNHD1, MRPL55, ZNF134, RPAP2, FABP3, BST1, TMEM175, H6PD, EML4, DEAF1, KLC1, TTC3, CLPB, CNOT2, CEP83, DPY19L3, CDC20B, GTF2H4, ZDHHC20, ITPRIPL1, GIGYF2, FAAP20, TRMT61B, NIT1, DST, STPG1, WDR73, ATOSA, FBXO21, ZSCAN26, FZD6, TOMM7, PEX7, AMPD3, PIBF1, HFE, SEC61G, PTPRF, ZFAT, MGLL, CCDC32, CHTF8, DNALI1, SPATA20, COMMD2, MPHOSPH6, LGMN, POLD2, ZNG1A, CLINT1, CALD1, GPX1, BANF1, RNF166, SRP54, TDRP, LTBP4, PXDC1, SEC22C, NQO2, DNAH14, IFT57, ANKRD36, VSIG2, CPEB2, PNPLA6, PTPN13, HLA-B, GATM, IFI44, PTER, PPA2, OPA1, HEATR4, B3GAT3, FRA10AC1, CAST, ZNF562, MTNAP1, DMAC1, LPAR1, PRELID2, ELN, CFAP410, BAG6, MUC16, TSEN54, DNAH7, BUD23, GPAT2, EIF3B, EXO5, MROH8, XKR9, RARS2, ZBTB48, PSMB5, CDC7, PODN, FBLIM1, ZNF567, DHX8, LIMS1, LONP2, M6PR, ASB3, HIRA, PSPH, TLCD4-RWDD3, NR1H3, ORAI2, KIAA1217, ZNF69, TTF2, SYT1, CP, GSTM4, MAP3K8, DDX39B, ARSG, TGIF2-RAB5IF, ADAM28, DEK, PSMG1, SLC60A2, MCTP2, WDR72, STON2, TSGA10, MAX, NPC1, MBTPS1, KYAT3, ANKRD26, TTL, CPED1, ANKDD1B, TMEM120A, TRIM37, TRIM65, SNIP1, KIR2DL4, ZC3HAV1L, SIPA1L2, NSA2, FASTK, HES2, DYNLT1, USP53, CIAO2A, TAF1B, MEAK7, SRP14, PEX6, ACADM, NBPF9, UNC50, UQCC6, ZP3, ZNF626, AKIP1, TMEM255B, CGREF1, PACC1, RNF14, GLYCTK, AMACR, AVPI1, CDH13, STX18, ZFYVE9, ZNF329, RRP15, GLIPR1, ARRDC2, METTL27, KRABD5, TSPO, ATE1, STK38L, MTBP, ZFP30, LDAF1, PIGG, HIKESHI, TCAF1, LRRC2, AGAP1, DIS3L, ERMAP, CYBRD1, SNRPC, TPM2, CHCHD5, BOK, CCZ1, ZNF565, UBE2D2, FAM120AOS, LGALS9, NRL, ZC3H13, WDR1, WARS2, EIF4E2, ZNF77, CCZ1B, ITIH4, CPNE1, EPB41L3, FOXN2, DYNC2I2, DCAF17, HNRNPK, KAT14, RNF149, ZNF302, TANGO2, RPLP0, ATG10, MTLN, GANC, C1GALT1, RAB11FIP4, OBSL1, NUP85, UVSSA, PYROXD2, TCTN2, EFHB, SEC14L6, ELP2, SETD4, PIGF, ITGB4, POLI, RPS9, ECI2, POM121C, LINS1, SMIM31, RABEP1, GSTO2, MAP4K5, RAP1GDS1, COPS3, ATP13A3, ZNF391, CCNB1IP1, ACSM3, GOLM1, RNF111, ZNF257, RHOC, ARHGEF19, PTK2, NRG4, AAK1, ST6GALNAC1, PAAF1, LIMD1, ARL17B, ZNF85, XRCC4, IL17RA, NME4, PTGR2, RPS14, POPDC2, ZNF107, SIL1, SLC9A3, GREB1L, MRPS34, ATP5IF1, MRPL27, NME7, ZNF558, C9orf152, MUC1, BOC, PYROXD1, ZKSCAN7, OSCP1, IL17RC, DNAAF19, ZNF91, PARK7, NQO1, ARMC2, SLF1, TASOR, MANBAL, FKBP7, PLEKHG3, MED13L, NIPA2, ENOSF1, CIZ1, SCAMP5, FBXO42, MVP, CEP43, AKAP13, MRPL43, PKDCC, ZBED8, POFUT2, ITGAV, NPHP4, RNF152, UGT2B7, GOLGA8B, KNDC1, MTUS1, GABPB1, KDM5B, ACYP2, TP53, ZNF79, ENPP2, SYCE3, PCTP, NMT1, GOSR2, ZNF778, NME1-NME2, TRPS1, GREB1, PCSK7, NDUFA3, DROSHA, USHBP1, RPP40, TESMIN, HLA-DOA, COX7A1, ZSCAN21, CERS4, CCL23, AIF1, FRS3, SOD2, SMC2, MTRF1, ITPR3, NAALADL1, RNF181, APIP, A4GALT, ABCD4, ZNF528, RPS10-NUDT3, NFKB1, ARHGEF5, IP6K2, POLR2J, MFF, JUP, NPIPB2, VPS13B, SIPA1, UBE3B, PLEKHA4, SCAPER, PRKD3, SRP9, HLA-DQA2, UAP1, CFAP43, SFXN2, FARP1, PCNP, TCTN3, PKD1L2, DECR2, NUP88, CDC26, MYO5A, ABHD12, DZIP3, DLG5, PPM1B, PACRGL, PHYHD1, NEK7, NDUFS5, HBP1, MAST4, IFI27L1, PKD1, HDLBP, MRPL37, ARMH4, RNF144B, ZNF30, ZNF793, RBIS, SLC35F2, ZNF226, FRMD4B, NAP1L4, INPP1, PIEZO1, TMEM135, STK36, STEAP3, LGALS8, BFAR, MRPL35, MAPDA, MISO1, ZNF765, ZNF559, RIMS2, HLA-DPA1, HINT1, BTN3A3, ENPP5, PAK2, CCSER1, CEP164, TEP1, PRTG, MTIF3, UGGT2, LSR, HECW2, EPDR1, LCLAT1, FADS2, TMEM190, RPL36, NUDT2, PLCB4, TAF6, ZNF45, CENPP, IGFBP3, ALG8, UROD, DCDC2, DDX11, PIGN, CEP44, DCUN1D4, ILK, RASSF2, STXBP4, BTD, AHI1, ACBD4, TRPT1, TIFA, GPX7, VPS13C, INPP4A, STON1, OGFR, NAE1, ITPA, KLHL24, PRKAR1B, PACS2, NCAPG2, CHLSN, NCOR2, GCA, THEMIS2, ASPSCR1, LDAH, C5orf63, TBL1XR1, IL36R, ABHD11, TRIM4, SLC39A8, P4HA2, FARSB, ERC1, GLTP, TNFRSF1A, BRK1, NINL, TAPBPL, MRPS18C, CFAP44, COA1, PHLDB3, POC1B, VASP, ZSWIM7, PGAP6, GDA, PNPLA8, ARID1B, ZNF556, MSH3, UPF3A, MUTYH, FAM234A, MTHFSD, ACSL5, HLA-A, PPIA, SPAG17, EARS2, SNAP47, CPLANE1, DTWD1, ATP7B, HDHD3, ARL17A, ECHDC3, POLR1D, ARAP3, C4orf36, DEF8, ITGB1BP1, MCM3AP, LARP7, NIPAL1, MCTP1, NT5C2, CHEK1, C2orf76, GCDH, C1QTNF6, MFAP3, LIPA, CBLB, ERCC1, CFDP1, MLST8, NT5DC2, NBPF10, RABEPK, ERICH1, CAPN15, PRKRIP1, CCT6B, TAF1C, PAEP, RASA3, PTPRS, DR1, SNED1, MST1, RPL31, DRAM2, HLA-DQB1, HLA-DQB2, ITGB8, NAAA, CROCC2, GFM1, NTAQ1, DMTF1, PAQR5, ZNF83, ARFGAP3, NLRC5, MGRN1, ACSL3, GSN, PXK, BIVM-ERCC5, EFNA1, RPL21, CDC16, WDR36, FABP6, DCPS, SLC35E4, PREPL, KCNK15, CAMSAP1, CYP20A1, ZNF141, NIPSNAP2, DXO, SRGAP2C, IFI27, EPPIN-WFDC6, SCRN3, CCT8, KCNS3, TBC1D32, GCAT, COL15A1, ELP3, IFT122, KHNYN, ZNF234, EBNA1BP2, DCXR, NEURL4, NPR2, BTN3A1, PLEKHG7, PIKFYVE, CHMP3, RHOBTB1, SLCO2B1, SERPINB6, PEX5, SMAD5, VAMP8, SPDL1, CD163L1, AASDH, SYNRG, TYW1B, TBCK, SIRAL1, PPIE, LEPR, FAIM, LAMA3, BUB3, CD300A, GATD3, LTBP3, TPGS2, POLR2J3, FAM221A, MARCHF8, KIAA0753, NSUN6, IMPA1, LARS2, MFSD12, MORF4L1, TACC3, ZNF483, SEC11C, GTF2H2, KIAA1614, MPHOSPH9, ANAPC13, ARFIP1, TIMM10, MPHOSPH8, ZNF708, LDLRAD1, HPS4, PAM, HSP90B1
Column: mmc10.xlsx-Sheet1-Unnamed_2

Paper: PMC12359188 (part 5 of 6)
